Paper: PMC12516227
Source: Rummagene, which extracts columns of genes from supplementary tables. Genes are given as human symbols even where the study used another organism, and not in the table's order.

Column: HSR2-8-e71332.nxml-Table_2-Name
Genes (9): ACVR1B, ARID1A, CDKN2A, EPHA5, GNAS, KRAS, RNF43, SMAD4, TP53
